Paper: PMC12144771
Gene lists read by software from the paper's tables and supplementary files (Rummagene). Names were converted to human gene symbols, whatever the organism studied; row order is not kept.

Column: 13578_2025_Article_1403.nxml-Table_1-Protein_s
Genes (13): APC ARL13B AURKA BBS1 BBS4 CDC42 CEP162 HDAC6 IFT88 KIF14 MKKS PLK1 TTBK2
